Paper: PMC6188673
Gene lists read by software from the paper's tables and supplementary files (Rummagene). Names were converted to human gene symbols, whatever the organism studied; row order is not kept.

Column: v1.xml-Table_7-Gene
Genes (7): CLRN1, DIAPH1, GPSM2, MYH9, POU3F4, SLC26A4, WFS1
